Paper: PMC7706729
Source: Rummagene, which extracts columns of genes from supplementary tables. Genes are given as human symbols even where the study used another organism, and not in the table's order.

Column: supp_gr.265298.120_Supplemental_Data_S2-JUM_differential_AS_analysis_results_comparing_C9high_and_normal_controls_Cassette_exon.xlsx-SE_events_qvalue_0_1_dpsi_10-Gene
Caption: Supplemental Material
Genes (460): ABCA10 ABCB9 ABCE1 ACACB ACTN1 ACTR8 ADAM10 ADAT1 ADGRB3 ADIPOR1 AGAP1 AGK AK2 AKAP9 ALG13 ALKBH3 ALKBH8 ANAPC1 ANAPC7 ANGEL2 ANK2 ANKRA2 ANKRD16 ANKRD36 ANKRD36C ANKRD6 AP4B1 ARAP1 ARHGEF10L ARHGEF25 ARHGEF40 ARL6 ARMH3 ART3 ARVCF ASNS ASPH ATG2B ATP1B3 ATRIP ATXN2 ATXN7 B3GALNT1 BBS4 BCKDHB BCOR BCORL1 BIRC6 BLTP1 BLTP3A BOD1L1 C1orf52 C2CD5 C2orf76 C6orf89 CACNA1D CADM3 CADPS CAMSAP2 CAMTA1 CAPN7 CAPS2 CARS2 CASP2 CBLB CCDC144A CCDC82 CCNH CCNJL CDC16 CDHR3 CDK11B CDK5RAP2 CDKL2 CEP164 CEP290 CEP43 CEP97 CEPT1 CFAP44 CHD1 CHD1L CHD5 CHRD CHTF8 CIAO2A CLASP1 CLASP2 CLGN CLPX CLYBL CMYA5 CNNM3 CNTRL COG1 COL13A1 COL23A1 COMMD3 COX16 CPEB2 CPT1C CRACD CREBZF CRTC2 CSNK1A1 CSNK1G2 CTDP1 CTPS1 CTTNBP2 CWF19L1 CYB5R4 DAB2 DAP3 DCAF17 DCTN1 DCUN1D2 DDI2 DDX19B DDX50 DENND6A DGKB DGKI DHX33 DICER1 DIMT1 DIP2B DLST DMXL1 DNAAF2 DNM1L DOCK9 DOLPP1 DOP1A DPY19L2 DST DYNC1LI1 E2F6 EDEM1 EFHD2 EIF4ENIF1 ELAVL2 ELP3 EPC1 ERLEC1 ERO1B ESYT3 EVL EXOC1 EXOSC10 EYA3 FAM13A FAM13B FAM149B1 FAM168B FARSB FASTKD4 FBF1 FBRSL1 FERMT2 FLCN FMNL3 FNBP1L FNIP2 FOXJ3 FUBP1 G2E3 GABRG2 GALK2 GANC GAPVD1 GARNL3 GATAD1 GCFC2 GFPT2 GGCX GIPC1 GLMN GLRX3 GLT8D1 GMPR2 GNPDA2 GOLT1B GRAMD1A GRAMD2B GRK3 GSTA4 GTF2I GTF3A GUF1 HAUS2 HDAC3 HELLS HIBCH HMBOX1 HNRNPDL HPCAL1 HR HSPH1 IFT38 IKBKB INPP5F INTS6 IQCB1 ITGA3 ITPR2 ITSN2 KANSL1L KATNBL1 KCNA3 KCNT1 KCP KDM1A KIAA0232 KIAA0586 KIAA0753 KIAA0825 KLHL20 KMT2C KMT2E KYAT3 L3HYPDH LARP1B LDLR LIG1 LIMS1 LMTK1 LONRF3 LRRC58 LTBP3 LZTFL1 MACF1 MADD MAGI2 MAN1C1 MANBA MAP2K5 MARK1 MARK2 MARK3 MCAM MCM3 MCRIP2 MED12 MIA2 MKNK1 MOK MPDZ MRE11 MRO MSL3 MSRB3 MTMR3 MYEF2 MYNN MYO5A NAA16 NADK NAF1 NAT10 NAXD NBPF11 NCAM1 NDUFS4 NEK1 NEK9 NFE2L1 NIPSNAP3A NMT2 NOL11 NR2C2 NRXN3 NSUN2 NT5C2 NUB1 NUBP2 NUDT9 NUP42 NUP58 NVL OARD1 OBSL1 OFD1 OGDHL OPA1 ORC3 OS9 OSBPL9 OXSR1 PABIR2 PALLD PAN3 PAPOLG PAX6 PCCB PCNX4 PDCD4 PDK1 PDLIM5 PDZD2 PEX19 PEX3 PHACTR2 PHTF1 PIP5K1B PLA2G12A PLA2G4B PLAA PLD2 PLOD2 PLSCR1 PMPCB PNPLA8 POMGNT2 POT1 PPP1R12A PPP1R12B PPP2R3C PPP3CA PRPF39 PRPF40A PSEN2 PSME4 PTPMT1 PTPN13 PTPN23 PTPRA PTPRB PUM2 R3HDM2 RAB22A RABGAP1L RALGAPA2 RAPGEF4 RAPGEF6 RASA1 RASGEF1B RASL12 RBBP9 RBM15 RBM3 RBM39 REL RETREG3 RFT1 RHBDD2 RIC1 RICTOR RIF1 RMP64 RNF185 RPGR RPGRIP1L RPS6KA5 RPS6KL1 RTTN SCAI SDHAF2 SEC24C SFXN4 SGCE SIK3 SIKE1 SKIC3 SLC12A2 SLC17A5 SLC22A17 SLC25A17 SLC25A26 SLC2A8 SLC36A4 SLC7A11 SLC8A1 SMAD2 SMCHD1 SOS1 SPAG9 SPATA6L SPATA7 SPINDOC SRSF5 SS18L1 ST3GAL6 STIM2 STXBP1 SUGT1 SUPT20H SYCP2L TBK1 TCEAL8 TCERG1 TCOF1 TDG TEX30 TGS1 THRAP3 TMEM131 TMEM144 TMEM222 TMEM25 TMEM63C TMEM69 TMLHE TNRC6B TNRC6C TOP3A TRAPPC13 TRIM33 TRIM4 TRIP11 TRPM3 TSPOAP1 TTC8 TTI2 TWF1 TXNDC16 UBE2B UBE3C UBR2 UBR5 UBTF UBXN2B UHRF2 UNC13A UNC80 UPF3B USP15 USP34 USP4 USP44 USP48 USP53 UTP6 VKORC1 VPS13C VPS29 VPS33B VPS4B VRK1 WASHC4 WDR11 WDR17 WRN XRN1 ZC3H7A ZCCHC8 ZFAND1 ZFYVE27 ZMYND8 ZNF117 ZNF142 ZNF250 ZNF277 ZNF285 ZNF384 ZNF532 ZNF567 ZNF585A ZNF678 ZNF844 ZRANB1

Column: supp_gr.265298.120_Supplemental_Data_S1-JUM_differential_AS_analysis_results_comparing_C9high_and_normal_controls_IR.xlsx-IR_events_qvalue_0_1_dpsi_10__s-Gene
Caption: Supplemental Material
Genes (1983): AAK1 AASDH ABCA10 ABCA2 ABCA3 ABCA5 ABCA8 ABCB6 ABCB8 ABCB9 ABCC8 ABCD4 ABCE1 ABCF3 ABCG4 ABHD12 ABHD14A-ACY1 ABHD14B ABI1 ACAA1 ACADM ACADVL ACAP3 ACAT1 ACBD4 ACHE ACIN1 ACO2 ACP1 ACP2 ACSF2 ACTA2 ACTL6A ACTL6B ACTR1A ACTR1B ACY1 ADAM11 ADAM15 ADAM9 ADD1 ADD2 ADD3 ADGRL1 ADGRV1 ADH5 AFG3L2 AGAP2 AGBL5 AGFG2 AGGF1 AGO1 AGT AHDC1 AHSA1 AIFM3 AKAP10 AKAP9 AKR1A1 AKT1 AKT2 ALDH3A2 ALDH7A1 ALDOC ALG13 ALG3 ALKBH6 ALKBH7 AMD1 AMPH AMT ANAPC4 ANAPC5 ANGEL2 ANKH ANKHD1 ANKMY2 ANKRA2 ANKRD13D ANKRD23 ANKRD26 ANKRD27 ANKRD36 ANKRD36B ANKRD52 ANKS6 ANKZF1 ANO8 ANXA11 ANXA6 AP1B1 AP1M1 AP1S2 AP2A1 AP2M1 AP3B2 AP3D1 AP3M2 AP4B1 APC2 APEH APEX1 APH1A APPL2 APRT ARAP1 AREL1 ARF5 ARFGAP2 ARFGEF1 ARFGEF3 ARFIP2 ARHGAP1 ARHGAP21 ARHGAP29 ARHGAP44 ARHGDIA ARHGEF10L ARHGEF11 ARHGEF17 ARHGEF40 ARID2 ARID4A ARIH2 ARL2BP ARL6IP6 ARL8B ARLN ARMC8 ARMCX2 ARMCX3 ARMCX4 ARRB1 ARRB2 ART3 ARVCF AS3MT ASAP2 ASB16 ASH1L ASIC1 ASIC3 ASL ASNS ASTE1 ATAD5 ATF2 ATF7 ATG13 ATG16L1 ATG16L2 ATG2A ATG2B ATG4B ATG9A ATIC ATL1 ATL2 ATM ATOSA ATP13A2 ATP2A2 ATP2B1 ATP2B2 ATP2B3 ATP2C1 ATP5F1C ATP5F1D ATP5MC3 ATP5MF ATP5PF ATP6V0A1 ATP6V0B ATP6V0D1 ATP6V0E2 ATP6V1A ATP6V1B2 ATP8B2 ATPAF1 ATRN ATRX ATXN2 ATXN2L ATXN7 ATXN7L3 AUP1 AVIL B3GALNT1 B3GALNT2 B4GALNT1 B4GALNT4 BABAM1 BACC1 BAD BAHCC1 BAP1 BAZ2A BAZ2B BBIP1 BBS1 BBS2 BBS7 BCL2L2-PABPN1 BCL6 BCL9 BCLAF1 BECN1 BEGAIN BET1L BLTP1 BLTP3A BLZF1 BMI1 BNIP3L BORCS7 BRD1 BRD8 BRSK2 BSCL2 BTAF1 BTBD3 BUB3 C11orf58 C12orf57 C17orf75 C1QBP C1orf162 C1orf52 C2CD5 C2orf15 C3orf18 C9orf72 CA11 CA4 CABLES2 CACNA1D CACNA2D2 CACNB4 CADM3 CADPS CALCOCO2 CAMK1 CAMK2B CAMK2G CAMKK1 CAMKK2 CAMSAP1 CAMTA1 CAMTA2 CAND2 CAPN2 CAPN3 CAPS2 CARMIL2 CARMIL3 CARS2 CASKIN1 CBL CBX7 CC2D1B CC2D2A CCAR1 CCAR2 CCDC120 CCDC134 CCDC136 CCDC6 CCDC61 CCDC66 CCDC82 CCDC97 CCNE2 CCNG2 CCNH CCNJL CCNK CCNL1 CCP110 CCT3 CCT4 CCT5 CCT7 CCT8 CD47 CDAN1 CDC16 CDC25B CDC27 CDCA7L CDH15 CDHR3 CDK10 CDK11A CDK13 CDK16 CDK17 CDK19 CDK4 CDK5RAP1 CDK5RAP2 CDKL2 CDR2L CEBPZ CEBPZOS CELF3 CELF4 CELSR2 CELSR3 CEMIP2 CENATAC CENPC CENPP CENPT CEP290 CEP95 CEP97 CERS5 CES2 CES4A CFAP298 CFAP36 CFAP410 CGGBP1 CGREF1 CHCHD1 CHCHD7 CHD1 CHD1L CHD4 CHD7 CHD8 CHM CHMP2A CHORDC1 CHPT1 CHRAC1 CIAO2B CIAO3 CIRBP CIT CKAP5 CKMT2 CLASP1 CLASRP CLCN2 CLCN6 CLK1 CLK3 CLNS1A CLPX CLSTN1 CLSTN3 CLTA CLTC CLYBL CNNM1 CNNM3 CNOT1 CNPY2 CNTFR CNTN2 CNTNAP1 CNTNAP4 COBL COG1 COG2 COG3 COMMD2 COMMD3-BMI1 COMMD4 COMMD9 COMT COPA COPB1 COPB2 COPG1 COPG2 COPS3 COPZ1 COQ4 COQ6 COQ8A COQ9 CORO1A COTL1 COX11 CPAP CPNE1 CPNE3 CPNE6 CPNE9 CPSF4 CPSF7 CPT1B CPT1C CRELD1 CROCC CRTC1 CRY1 CRY2 CRYM CRYZL1 CSDC2 CSF1R CSMD1 CSNK1E CTC1 CTDNEP1 CTDSP2 CTDSPL2 CTPS1 CTPS2 CTSA CTSZ CTTN CUEDC2 CUL1 CUL5 CUL7 CXXC1 CXXC5 CYB561D1 CYB5D1 CYB5R1 CYC1 CYP2R1 CYP4X1 CZIB DAAM1 DAB2 DAB2IP DAO DAP3 DBN1 DBNL DCAF10 DCAF15 DCAF17 DCAF8 DCLK2 DCP1A DCTN1 DCTN2 DCTN3 DCTPP1 DCUN1D5 DCXR DDB1 DDRGK1 DDX1 DDX17 DDX18 DDX27 DDX42 DDX55 DEDD DEF8 DELE1 DENND4A DENND4B DENND4C DENND5A DENND5B DENND6A DEPP1 DESI1 DGCR6L DGKA DGKD DGKG DGKQ DHRS7 DHX30 DHX32 DHX36 DHX38 DHX57 DICER1 DIP2A DIP2B DIS3 DISP2 DLAT DLD DLGAP3 DLST DMAC2L DMTF1 DMTN DMXL2 DNAJA4 DNAJB12 DNAJB14 DNAJB2 DNAJC11 DNAJC19 DNAJC7 DNM1 DNM1L DNM2 DOCK3 DOCK9 DOP1A DPF2 DPH1 DPH7 DPM1 DPP7 DRG2 DROSHA DST DTX1 DTX3 DTX4 DUS1L DUSP1 DVL2 DVL3 DYNC1LI1 DYNC1LI2 DZIP1 DZIP3 E2F4 E4F1 ECE2 ECHDC2 ECHS1 ECI1 ECPAS ECSIT EDC4 EDEM2 EDF1 EDRF1 EEF1B2 EEF2K EEIG1 EFCAB13 EFNA1 EHBP1 EIF2A EIF2AK1 EIF2B5 EIF2D EIF3C EIF3D EIF3F EIF3K EIF4E EIF4ENIF1 EIF4G1 EIF5A ELAVL3 ELMOD3 ELP1 ELP2 EMC1 EMC4 EMC6 EMC9 EMG1 EML5 EML6 ENO2 ENSA ENTPD6 EPB41L4B EPN2 EPS15L1 ERAP1 ERBB3 ERCC3 ERCC5 ERI3 ERLEC1 ERO1B ESYT3 ETFDH EVL EWSR1 EXOC7 EXOSC2 EXOSC7 EXOSC8 EXOSC9 EZH1 EZH2 FAHD2A FAHD2B FAM131A FAM133B FAM149B1 FAM168A FAM204A FAM216A FAM219B FAM241B FARP2 FASN FASTK FASTKD4 FAT2 FAXDC2 FBRS FBXO11 FBXO2 FBXO3 FBXO31 FBXO41 FBXO42 FCHSD2 FDPS FERMT2 FGFR1 FHIP1B FIBP FIP1L1 FIS1 FKBP2 FKBP9 FLCN FLII FLNA FMNL2 FNDC5 FOCAD FOXRED1 FRY FRYL FSD1 FTSJ3 FURIN FUS FUZ FXR1 FYRD1 FZR1 G6PC3 GALT GANC GARNL3 GARRE1 GAS2L1 GATM GBF1 GCC2 GCN1 GDAP1 GEMIN2 GEMIN8 GFM1 GFM2 GGA1 GGA2 GGCX GGT7 GHDC GID8 GINM1 GIT1 GIT2 GK GLCCI1 GLCE GLG1 GLMN GLOD4 GLS2 GLT8D1 GMCL1 GMNN GMPR2 GNB5 GNL3 GNPAT GOLGA2 GOPC GOSR2 GPATCH8 GPBP1L1 GPC1 GPHRA GPKOW GPLD1 GPN3 GPR137C GPR146 GPR162 GPRASP1 GPRASP2 GPS2 GPSM1 GPX3 GRAMD1B GRHPR GRIA2 GRIK5 GRIN2C GRIPAP1 GRK3 GSPT1 GSTA4 GSTK1 GSTO1 GSTT1 GTF3C1 GTF3C2 GTF3C3 GTPBP2 GUK1 GYG1 GYS1 HACL1 HADHA HAGHL HARS2 HAUS4 HBS1L HCFC1 HDAC3 HDAC6 HEATR3 HECTD4 HELZ HEMK2 HERC1 HERC2 HERC3 HERPUD1 HERPUD2 HEXA HFM1 HGS HIBCH HID1 HIF1A HINFP HMG20A HMGCR HMGCS1 HMGN1 HMGN2 HNRNPA2B1 HNRNPAB HNRNPD HNRNPDL HNRNPF HNRNPH1 HNRNPUL2 HP1BP3 HPRT1 HPS4 HSCB HSF4 HSP90AA1 HSP90AB1 HSPA14 HSPA4L HSPA9 HSPE1 HSPH1 HTT HYCC2 IARS1 ICA1 IDI1 IDNK IFFO1 IFFO2 IFITM10 IFT172 IFT88 IGF1R IKBKB IL16 IL17RC ILKAP IMMT ING3 ING4 INO80E INPP4A INPP5E INPP5F INPP5J INSIG2 INTS10 INTS11 INTS4 INTS6 INTS8 INVS IP6K2 IPO13 IPO9 IQSEC1 ISCA2 ISG20L2 IST1 ITGA3 ITGB1BP1 ITGB3BP JAK1 JAK2 JAM2 JAML JMJD4 JMJD8 JOSD1 JTB KANK1 KANSL3 KAT2A KAT7 KBTBD3 KCNA2 KCNAB3 KCND3 KCNH2 KCNIP2 KCNK9 KCTD17 KCTD3 KDM1A KDM3A KDM5A KDM5B KHDRBS1 KHK KIAA0232 KIAA0408 KIAA1586 KIF22 KIFC2 KIZ KLC1 KLC2 KLC4 KLHDC2 KLHDC3 KLHL18 KLHL32 KLHL35 KMT2C KNDC1 KNSTRN KRABD3 KRT222 KTN1 L3MBTL1 LAMA5 LAMB1 LAT2 LCOR LDLRAP1 LEAP2 LEPROT LETM2 LFNG LGR4 LIG3 LIN37 LIN7B LLGL1 LMAN1L LMBR1L LOC730098 LONRF1 LPCAT3 LPCAT4 LRCH1 LRFN4 LRP8 LRPAP1 LRPPRC LRRC41 LRRC57 LRRFIP1 LRSAM1 LRWD1 LSM14B LSM5 LUC7L LXN LYRM2 LZTFL1 LZTS3 MACF1 MACROH2A1 MADD MAGED1 MAGED2 MAK16 MAMDC4 MAN2A2 MAN2C1 MAP2K1 MAP2K6 MAP2K7 MAP3K10 MAP3K12 MAP3K3 MAP3K4 MAP3K7 MAP4K3 MAP7 MAP9 MAPK10 MAPK9 MAPKAPK5 MAPKBP1 MARK4 MAST1 MATN2 MAU2 MAVS MBD1 MBD4 MBIP MBOAT2 MCF2L MCFD2 MCM3AP MCRIP2 MDGA1 MDN1 ME3 MED12 MED13L MED14 MED22 MED23 MED24 MED25 MED29 MEF2D METTL17 METTL23 METTL25B METTL26 METTL5 MFN1 MFSD6 MGAT1 MGAT4B MGRN1 MGST3 MIA3 MIB2 MICAL1 MICAL2 MICAL3 MICALL2 MIDEAS MIEF2 MIER1 MIGA1 MINK1 MIOS MKNK1 MKNK2 MLH1 MLXIP MLXIPL MMP24 MMS19 MOCS2 MORC3 MORC4 MORF4L1 MORF4L2 MOSPD3 MPDU1 MPDZ MPHOSPH6 MPHOSPH8 MPI MPLKIP MPND MPP3 MPV17 MROH1 MRPL20 MRPL24 MRPL38 MRPL4 MRPL52 MRPL9 MRPS11 MRPS16 MRPS22 MRPS26 MRPS5 MSH6 MSL1 MSL3 MTCH1 MTCH2 MTCL3 MTG1 MTHFR MTIF2 MTIF3 MTLN MTMR12 MTMR14 MTMR3 MTMR4 MTREX MTSS2 MTX3 MXD1 MXD4 MYEF2 MYH7B MYL6 MYL6B MYO18A MYO5C MYRIP MYSM1 MYT1L MZF1 MZT2A MZT2B N4BP2L2 NAA15 NAA35 NACA NACAD NADK NAE1 NAGK NAPA NAT14 NAXD NAXE NBPF12 NBR1 NCAPH2 NCBP1 NCDN NCOR2 NCSTN NDRG4 NDST2 NDUFA7 NDUFAF5 NDUFB1 NDUFB10 NDUFB2 NDUFS3 NDUFV1 NDUFV2 NEBL NEDD8 NEK4 NELFCD NEMF NF1 NFASC NFAT5 NFATC2IP NFE2L2 NFRKB NICN1 NIPBL NIPSNAP2 NKAPD1 NKTR NME5 NME9 NMT1 NMT2 NNAT NOB1 NOL11 NOL7 NONO NOP56 NOP58 NPL NPM1 NPM2 NPRL2 NR1D1 NR2C1 NRBP1 NRBP2 NRCAM NRDC NRIP2 NRSN2 NSD3 NSG1 NSL1 NSMCE4A NT5C NT5C3A NT5C3B NUB1 NUDC NUDT22 NUMA1 NUP107 NUP160 NUP54 NUP58 OBSL1 OCIAD1 OFD1 OGA OGDHL OGFOD1 OGFRL1 OGG1 OPA1 OPHN1 ORC2 ORC3 ORMDL2 OSGEP OSGEPL1 OTUD3 OXSM OXSR1 P2RX4 P2RX7 P3H4 P4HA2 P4HB P4HTM PACS1 PACS2 PAICS PAK1 PAN2 PANK3 PAPOLA PAPOLG PARP2 PAX6 PAXIP1 PCBP2 PCBP3 PCBP4 PCDH1 PCED1A PCF11 PCID2 PCM1 PCNX3 PCOLCE PCYOX1 PCYT2 PDAP1 PDCD4 PDE5A PDE6D PDE7A PDIA2 PDK2 PDZD2 PDZD4 PDZD7 PDZK1 PELI3 PELP1 PER3 PEX19 PEX5 PFDN5 PFKL PFKM PGAM1 PGAP1 PGK1 PHB2 PHC1 PHC2 PHF10 PHF12 PHF20L1 PHIP PHKG1 PHKG2 PHLDB1 PHYHIP PHYKPL PIAS2 PIGQ PIGS PIH1D1 PIK3C2A PIK3C2B PIK3IP1 PIKFYVE PIN1 PIN4 PIP4P1 PISD PITPNA PITPNM2 PITPNM3 PITRM1 PKD1 PKN2 PLA2R1 PLAAT3 PLCG1 PLEC PLEKHA5 PLEKHA6 PLEKHA8 PLEKHG5 PLEKHH1 PLEKHM2 PLEKHO1 PLK5 PLPP1 PLPPR2 PLRG1 PLSCR4 PLXNA1 PLXNA2 PLXNA3 PLXNB1 PLXNB2 PM20D2 PMM1 PMPCA PMPCB PNCK PNKP PNPLA2 PNPLA6 PODXL2 POGZ POLA1 POLL POLR1D POLR2C POLR2G POLR2I POLR3A POLR3C POLR3F POMGNT1 PPAT PPFIA1 PPFIA3 PPFIA4 PPIL2 PPIL3 PPP1CB PPP1CC PPP1R12A PPP1R2 PPP2R2A PPP2R3C PPP2R5B PPP2R5D PPP3CA PPP5C PPP6R3 PRADC1 PRAF2 PRDX2 PRDX6 PRKACA PRKCI PRKCSH PRKRA PRMT1 PRORP PRPF38A PRPF4 PRPF40A PRPSAP1 PRR14 PRRC2C PRRT2 PRRT3 PSIP1 PSMA3 PSMA4 PSMA7 PSMB10 PSMB4 PSMC3 PSMC4 PSMC5 PSMC6 PSMD11 PSMD13 PSMD3 PSMD6 PSMD7 PSME1 PSME2 PSME4 PTCH2 PTGES3 PTGES3L-AARSD1 PTK2B PTOV1 PTPN1 PTPN23 PTPRD PTPRG PTPRN PTPRS PTS PUM1 PWP1 PWWP2A PXK PYCR2 PYDC1 PYGB QRICH1 QTRT1 R3HDM2 RAB14 RAB23 RAB24 RAB26 RAB37 RAB3GAP1 RAB40B RAB4A RABEP1 RABGAP1 RABGAP1L RABGGTB RAC3 RAD50 RAD52 RALBP1 RALGDS RALGPS1 RALY RANBP3 RANBP3L RANBP9 RAP1GAP RAPGEF1 RAPGEFL1 RAPH1 RARS1 RARS2 RASA1 RASA2 RASGEF1B RASGEF1C RASGRF1 RASSF4 RAVER1 RBBP7 RBCK1 RBFA RBFOX3 RBM23 RBM26 RBM28 RBM3 RBM39 RBM5 RBM8A RBMX RCCD1 RCHY1 RCN2 RECQL5 REEP2 RELA RELCH REPS2 RETREG3 REV1 REX1BD REXO2 RFC5 RFXAP RGN RGS11 RGS12 RHBDD3 RHOT1 RHOT2 RICTOR RIF1 RIMS1 RIOK1 RIOK3 RIPOR1 RLIG1 RMC1 RMND1 RNASEH1 RNASEH2C RNF10 RNF115 RNF123 RNF185 RNF20 RNF214 RNF216 RNF220 RNF40 ROCK1 ROGDI RORC RPA1 RPL7L1 RPN2 RPP25L RPS12 RPS6 RPS6KA4 RPS6KA5 RPS6KB1 RPS6KL1 RPUSD3 RRAGB RRBP1 RRP1 RRP7A RSAD1 RSKR RSRP1 RTEL1 RTF1 RTKN RTTN RUBCN RUFY2 RUSC1 RUSC2 RUSF1 RWDD1 SAFB2 SAMD4B SAMD8 SAP30 SAP30BP SAR1A SARNP SART3 SBF1 SCAF1 SCAF4 SCGN SCN2A SCN8A SCOC SCRN2 SDR39U1 SEC13 SEC14L2 SEC24C SEC31B SEL1L3 SEMA4B SEMA4G SEMA6A SEMA6C SENP7 SERGEF SESN1 SETD4 SETD5 SETD6 SETX SEZ6L2 SF3B2 SFI1 SFSWAP SFT2D1 SFXN3 SFXN4 SGCE SGIP1 SGK1 SGSM1 SGSM2 SGSM3 SH2B1 SH3GLB2 SHF SHISA5 SHMT1 SHPRH SIAE SIK3 SIKE1 SIRAL1 SKIC3 SKIC8 SLC12A2 SLC12A5 SLC12A6 SLC12A9 SLC1A1 SLC22A17 SLC22A31 SLC23A2 SLC25A11 SLC25A12 SLC25A16 SLC25A23 SLC25A3 SLC25A32 SLC25A38 SLC25A39 SLC25A46 SLC27A1 SLC29A2 SLC2A6 SLC30A6 SLC35A1 SLC35D1 SLC35F5 SLC36A4 SLC38A1 SLC38A2 SLC39A6 SLC41A1 SLC45A1 SLC4A3 SLC4A5 SLC50A1 SLC66A2 SLC6A17 SLC6A6 SLC6A7 SLC7A11 SLC7A4 SLC7A6 SLC7A7 SLK SLTM SMAD4 SMAP2 SMARCA2 SMARCAD1 SMARCC2 SMC3 SMC5 SMCHD1 SMG1 SMG7 SMG9 SMIM29 SMPD1 SMTN SMURF1 SMURF2 SMYD5 SNAP23 SNAP91 SNAPC5 SNCA SNCB SNED1 SNRNP200 SNRNP40 SNRPE SNRPN SNW1 SNX1 SNX10 SNX13 SNX14 SNX17 SNX21 SORBS3 SORL1 SOS1 SPACA6 SPCS1 SPCS3 SPOP SPRTN SPRY2 SPRYD3 SPTBN4 SRA1 SRCAP SREK1 SRGAP2 SRI SRP72 SRPK1 SRPRA SRRT SRSF10 SRSF11 SRSF12 SRSF2 SRSF5 SS18 SSBP2 ST13 ST3GAL6 ST8SIA3 ST8SIA5 STAM2 STARD3 STARD9 STAT1 STAT2 STAT3 STAT5B STAU1 STK10 STK25 STOML2 STRC STRIP1 STRN STUB1 STX16 STX17 STX7 STXBP1 STXBP3 SUDS3 SUGT1 SULT4A1 SUMF2 SUN1 SUN2 SUPV3L1 SURF1 SURF2 SUV39H2 SVEP1 SYNE1 SYNE4 SYNGR1 SYP SYT2 SYTL1 SYVN1 SZT2 TACC2 TAF1 TAF10 TAF9B TAOK2 TARBP2 TARS1 TASOR TATDN1 TATDN2 TATDN3 TBC1D1 TBC1D24 TBC1D5 TBC1D9B TBK1 TCEA2 TCEAL1 TCEAL2 TCEAL3 TCF25 TCP1 TCP11L2 TCTA TDRKH TENM1 TENT2 TENT4B TESK1 TESK2 TEX10 TEX30 TEX9 TF TFAM TFAP2E TFCP2 TFDP1 TFDP2 TGOLN2 THAP3 THOP1 THRAP3 THUMPD3 THYN1 TIA1 TIMM23 TIMM44 TIPRL TIRAP TLCD1 TLCD3B TLE2 TLE4 TLK1 TM2D1 TM6SF1 TMCO6 TMED1 TMED4 TMEM106B TMEM106C TMEM120A TMEM120B TMEM126B TMEM129 TMEM132A TMEM144 TMEM145 TMEM14B TMEM14C TMEM150A TMEM165 TMEM177 TMEM214 TMEM222 TMEM223 TMEM234 TMEM243 TMEM25 TMEM38A TMEM43 TMEM59L TMEM63A TMEM63B TMEM63C TMEM70 TMEM94 TMF1 TMOD3 TMPO TMX2 TNFRSF6B TNK2 TNKS2 TNPO2 TNPO3 TNRC6B TNS2 TOE1 TOGARAM1 TOM1L2 TOMM6 TOP3A TOP6BL TOR3A TP53BP1 TP53I11 TP53INP1 TPD52 TPD52L2 TPM3 TPMT TPR TPRA1 TPRKB TRA2B TRAK1 TRAP1 TRAPPC11 TRAPPC13 TRAPPC14 TREX1 TRIM2 TRIM33 TRIM65 TRIM9 TRIP12 TRIT1 TRMT1 TRMT6 TRNAU1AP TRPC4AP TRUB1 TSC1 TSC2 TSG101 TSLIG1 TSLIG3C TSPAN1 TSPAN17 TSPAN31 TSPOAP1 TTC1 TTC17 TTC19 TTC21B TTC32 TTC39B TTLL3 TTLL4 TTN TTYH3 TUBG2 TUBGCP6 TUFT1 TUG1 TULP3 TUSC3 TUT4 TXNDC16 TXNDC9 TYMP TYRO3 TYW5 UBA2 UBA3 UBA5 UBAP1 UBAP1L UBAP2L UBB UBE2B UBE2D1 UBE2I UBE2Z UBP1 UBR2 UBR3 UBR5 UBTF UBXN1 UBXN2B UBXN6 UCHL5 UFD1 UFSP2 UHRF2 ULBP1 ULK3 UNC119 UNC13A UNC13B UNC5A UNC80 UNK UPF1 UPF3A UQCC2 UQCRB UQCRC1 UQCRH URGCP URM1 UROD USP11 USP16 USP2 USP22 USP24 USP30 USP32 USP34 USP45 USP48 USP53 USP7 UTP11 UTP18 UTP23 UXT VAMP1 VAMP3 VAMP4 VEZF1 VIRMA VLDLR VMA12 VPS11 VPS13B VPS13C VPS26C VPS29 VPS4A VPS4B VPS54 VPS8 VPS9D1 VSX1 VTI1B VWA5B2 WASF1 WASHC2C WASHC5 WDFY1 WDFY2 WDR13 WDR36 WDR45 WDR48 WDR5 WDR59 WDR70 WDR73 WDR91 WFS1 WNK1 WNK2 WRN WSB1 XAB2 XPA XPC XPO1 XPO5 XPO7 XRCC1 XRN1 YAE1 YAF2 YARS2 YEATS2 YIPF3 YLPM1 YPEL3 YPEL4 YTHDC2 YWHAQ YY1AP1 ZBED3 ZBTB17 ZBTB18 ZBTB38 ZBTB47 ZC3H14 ZC3H4 ZC3H7A ZC3H7B ZCCHC2 ZCCHC8 ZDBF2 ZDHHC16 ZDHHC17 ZDHHC8 ZFAND2B ZFC3H1 ZFP28 ZFPL1 ZFPM1 ZFYVE19 ZFYVE28 ZHX1-C8orf76 ZIC1 ZMIZ2 ZMYM4 ZMYND8 ZNF181 ZNF211 ZNF226 ZNF24 ZNF274 ZNF318 ZNF384 ZNF397 ZNF441 ZNF446 ZNF451 ZNF529 ZNF559 ZNF575 ZNF614 ZNF638 ZNF654 ZNF671 ZNF687 ZNF706 ZNF740 ZNF746 ZNF749 ZNF770 ZNF800 ZNF875 ZNFX1 ZP2 ZSCAN18 ZSWIM8 ZYX

Column: supp_gr.265298.120_Supplemental_Data_S6-JUM_differential_AS_analysis_results_comparing_C9high_and_normal_controls_Composite.xlsx-Composite_events_qvalue_0_1_dps-Gene
Caption: Supplemental Material
Genes (404): AAK1 ABCA8 ACAD10 ACADM ADAM15 ADAM22 ADGRL3 AFDN AFMID AGAP3 AGTPBP1 AMN1 AMPD2 ANAPC10 ANAPC16 ANGEL2 ANK2 ANKRD36 ANKRD36B ANKS6 ANLN AP1AR AP1G1 AP3S1 APP ARB2A ARID4B ARMCX5 ARVCF ASPH ASTN2 ATG13 ATG2B ATM ATOSA ATP2B2 ATP2B3 ATXN1 BABAM1 BAZ2B BCLAF3 BRSK2 C2CD5 CACNA1B CACNB4 CADM1 CADPS CALN1 CAMK2B CAMK2D CAMKK2 CARF CARMIL1 CATSPER2 CBR4 CCDC136 CCDC175 CCNL1 CCP110 CCSER2 CD47 CDC27 CDC42BPA CDS1 CELF4 CEP290 CEP70 CHD9 CHN2 CKAP2 CLASP1 CLASP2 CLCC1 CLIP1 CLTA CNOT2 CNOT4 CNPY3-GNMT CNTN4 CNTNAP4 COG3 COG6 COQ4 CRB1 CREM CTDSPL2 CWF19L1 CYRIB DDX19B DEMA1 DENND4C DGUOK DIS3 DMTF1 DNA2 DNM1 DPH7 DPY19L4 DST DTWD1 DYNC1I1 DZIP1 DZIP3 EFR3A EIF4E2 EIF4G3 ELP2 ENTPD6 EPB41L2 EPB41L3 ETFA EVI5 EWSR1 EXD2 EXOSC10 EZH1 FAM13A FAM228B FASTKD1 FBXW11 FKTN FXR1 G3BP2 GIN1 GIT2 GNAS GNB1 GOLGA4 GPATCH11 GPATCH8 GPBP1L1 GPHN GPLD1 GPRASP2 GRIN1 GRM1 HACL1 HBP1 HELQ HELZ HEXA HIVEP2 HNRNPA1L2 HNRNPA2B1 HP1BP3 HSPE1-MOB4 ICA1L IFT80 IP6K2 IQSEC1 ITGAV ITPRID2 KATNBL1 KBTBD3 KCNJ9 KCTD3 KDM6A KIN KLC1 KLHL24 KMT2C KTN1 KYAT3 LARP4 LATS1 LDLRAP1 LETMD1 LRRC49 LTA4H LTAP1 LZTS3 MAGI2 MAP2 MAP2K2 MAP2K5 MAP4 MAP4K4 MAP7D2 MAPK9 MARK3 MATCAP2 MATR3 MBNL2 MBTD1 MCTP1 MEF2A MEMO1 METTL26 MGA MIER1 MPDZ MPP3 MTDH MTRF1L MYO5C MYSM1 NAA35 NAB1 NAP1L1 NBEA NBEAL1 NBPF15 NCOA1 NDUFAF5 NF1 NF2 NFIC NFX1 NIN NPAS3 NPIPB3 NPTN NRIP1 NRXN3 NSD3 NT5C2 NUP85 ODF2L ODR4 OGA OGFRL1 OGT OSBPL9 P2RX4 P4HA1 PACRGL PAPOLA PARP6 PATJ PATZ1 PAXIP1 PCDH9 PCGF5 PCM1 PCNP PCNX1 PDS5B PDZD4 PEAK1 PEG3 PER3 PHTF1 PICALM PIKFYVE PKD1 PKIA PLCB4 PLD3 PLEKHA5 PLEKHA6 PLXNB2 POLK PPP6R3 PRKACB PRRC2C PRUNE2 PTCD3 PTPN4 PWWP2A R3HDM2 RAD54B RAD54L2 RAP1GAP RAPGEF1 RAPH1 RASA2 RBM14-RBM4 RBM26 RBM39 RBM4 RBM5 RBM6 RCOR3 REPS1 RGS7 RIF1 RIMS2 RNF14 RNF146 RNF38 RNF7 RPAP2 RPRD1B RPS6KA5 RPS6KB1 RPS6KC1 RUBCN RUFY2 RUFY3 SBNO1 SCN2A SCN8A SENP5 SETD5 SH2B1 SH3GLB2 SH3YL1 SHF SLC25A27 SLC25A40 SLC37A3 SLITRK2 SLMAP SLTM SMC5 SNED1 SNX19 SPHKAP SPP1 SRC SRP19 SRSF11 SSX2IP STARD3 STARD4 STMN4 STX3 SUMF1 SUN1 SYTL2 TARBP1 TASOR2 TCF25 TCF4 THUMPD2 TIA1 TIAM1 TLR4 TMCC1 TMEM126B TMEM14B TNRC6A TOR1AIP2 TP53I11 TPM1 TPM3 TRA2A TRMT11 TRPC4AP TRPM7 TSPOAP1 TTC3 TUT4 TXNRD1 UBE2D4 UBE2L3 UBE3C UHRF2 UPP1 USP15 USP28 USP3 USP37 USP47 USP53 VHL VPS13A VPS53 WBP1 WDFY3 WDPCP WIPI1 WNK1 WSB1 WSCD2 XIAP XPA XPO1 YAF2 YAP1 YTHDC2 YY1AP1 ZBTB20 ZC3H11A ZC3H13 ZDBF2 ZDHHC20 ZEB1 ZMYM5 ZNF189 ZNF263 ZNF280D ZNF283 ZNF334 ZNF415 ZNF451 ZNF510 ZNF518B ZNF519 ZNF521 ZNF532 ZNF536 ZNF559 ZNF566 ZNF573 ZNF638 ZNF644 ZNF655 ZNF680 ZNF708 ZNF808 ZNF821 ZNF91 ZP2

Column: 1705.nxml--Gene
Caption: assemble and maintain the function of the proteasome machinery (Fig. 3B; Supplemental Figs. S3–S12; **Table 2**)  Summary of elevated intron retention events in C9high patient samples compared to normal controls that affect transcripts encoding subunits of the proteasome machineryPSMA3PSMA4PSMA7PSMB4PSMB10PSMC3PSMC4PSMC5PSMC6PSMD3PSMD6PSMD7PSMD11PSMD13PSME1PSME2PSME4
Genes (17): PSMA3 PSMA4 PSMA7 PSMB10 PSMB4 PSMC3 PSMC4 PSMC5 PSMC6 PSMD11 PSMD13 PSMD3 PSMD6 PSMD7 PSME1 PSME2 PSME4

Column: supp_gr.265298.120_Supplemental_Data_S3-JUM_differential_AS_analysis_results_comparing_C9high_and_normal_controls_A5SS.xlsx-A5SS_events_qvalue_0_1_dpsi_10-Gene
Caption: Supplemental Material
Genes (250): ABAT ABCD2 ABCG1 ADARB2 ADGRV1 ADIPOR2 AK3 ALG14 AMZ2 ANKAR ANKRA2 ANKRD12 ARFGEF3 ARHGAP12 ARL6IP4 ATAD2B ATOSA BCKDK BCL2L2 BMS1 BRAF BTD C18orf21 CA10 CACNA2D3 CACNB2 CASK CCAR1 CCDC136 CCDC175 CCDC57 CCDC66 CCDC90B CCNT2 CD99L2 CDK18 CECR2 CEP170B CIRBP CIT CLEC16A CLIP4 CNOT6 COPB1 CRAMP1 CRLS1 CSRNP2 CTBS CYFIP2 CYREN DCAF11 DDX56 DGKE DGLUCY DLG1 DLG2 DNAJB4 DPP6 E2F6 ELAVL1 ELMOD2 EOLA2 EPHX1 ERCC6L2 FAM169A FAM193A FBRSL1 FBXO42 FCHO1 FH FKBP2 FOCAD GABPB1 GANC GINM1 GJB6 GLIS3 GLRA2 GNL3 GOLGA3 GPR22 GPS1 GSTCD HDAC4 HDAC5 HDLBP HELQ HERC1 HERPUD2 HNRNPH1 HNRNPH3 HNRNPK HYDIN IFI16 IFT122 IRF2BP2 KALRN KAT2B KCNK9 KCTD14 KLHL36 KYAT1 LARP1B LIG4 LRRC8D LRRFIP2 LSM6 LYST LZIC MAFG MAP2K6 MAP3K9 MAPK9 MEF2A MIB1 MRPL18 MRPL32 MRPS25 MRS2 MSANTD4 MTF2 MTO1 MYT1L N4BP2L1 NACC2 NADSYN1 NAXD NBN NBPF11 NCOA2 NCR3LG1 NDST1 NEDD4L NEK9 NMD3 NPR2 NSD3 NSMAF NT5DC2 NUP205 OXR1 PALM2AKAP2 PAN2 PARL PDE8A PLEKHH3 PLSCR4 POGK PPP1R3E PPP2R2C PRPF38B PRR35 PSMD2 PSMD6 PSPH RAB4A RABGAP1L RAD52 RCAN2 RGS3 RGS8 RNF217 RNLS RYR2 SAYSD1 SEC31A SEPHS1 SESTD1 SH2B1 SLC25A16 SLC36A1 SLC66A2 SMIM19 SNRPB2 SNX19 SPAG16 SRSF5 SSBP4 ST3GAL5 ST7L STAMBP STK36 SUCO SUV39H2 SYBU TAFA5 TARS2 TATDN1 TCAF1 TCF4 TCFL5 TCP11L2 TFDP2 THTPA THUMPD3 TLCD4 TLE1 TM2D1 TMCO1 TMEM120B TMEM161B TMEM184B TMEM248 TMEM254 TMEM259 TMEM266 TMEM9 TRAFD1 TRAK1 TRAPPC6B TRERF1 TRMT9B TSHZ1 TSN TUG1 UBA3 UBAC2 UBE2J2 UBL7 UCK2 UGGT1 VMA22 VPS13C XRN1 YAE1 YEATS4 ZBTB46 ZCCHC7 ZDBF2 ZFAND1 ZFAND4 ZFP30 ZFP41 ZHX1-C8orf76 ZMYND8 ZNF138 ZNF224 ZNF280D ZNF302 ZNF471 ZNF528 ZNF550 ZNF558 ZNF562 ZNF595 ZNF681 ZNF800 ZSCAN18 ZSCAN25 ZSCAN32

Column: supp_gr.265298.120_Supplemental_Data_S4-JUM_differential_AS_analysis_results_comparing_C9high_and_normal_controls_A3SS.xlsx-A3SS_events_qvalue_0_1_dpsi_10-Gene
Caption: Supplemental Material
Genes (219): ABCB9 AIG1 ANKRD18B APOO APRT ARHGAP12 ARK2C ASNSD1 ATIC AZIN1 BAHD1 BCCIP BCLAF1 BCOR BDH1 BRD1 BUB3 CACNA1D CACNA1E CACNA2D3 CASKIN1 CCDC82 CCNH CCNQ CD99L2 CDC26 CDC27 CDC42 CDK11A CDK13 CELF1 CERS2 CHD2 CIC CIRBP CLINT1 COG1 COX11 DDHD2 DEPDC5 DESI1 DNMBP DOCK3 DYRK1B E2F6 ECHDC2 EDRF1 EIF4ENIF1 ELAPOR2 ELF2 ENTPD6 ENY2 EPHA7 ETAA1 FAAH2 FARP2 FGFR1 FHOD3 FIGNL1 FKBP1A FNDC5 FREM1 GAREM1 GATAD1 GLRX GMCL1 GPR12 GRIA4 GSTM4 GTF2H3 HACE1 HACL1 HARS2 HDAC3 HEATR4 HEATR6 HERPUD2 HMGCL HOMER2 HPS4 IFNAR2 IFT122 ING5 INPP5B INTS8 ITSN2 IWS1 JPH1 KCNC4 KIAA0319 KIF13A L3HYPDH LMNB1 LYPLAL1 LYST MAF MANEAL MBD5 MDGA1 MFSD11 MKNK2 MPP7 MRPL20 MRS2 MTF2 MTMR14 MYO18A MYT1L NBN NCKIPSD NFRKB NFU1 NIPBL NMRK1 NMT2 NPAT NPIPB4 NUP214 OGDHL ORC5 OXR1 PABIR2 PARP11 PDE8A PHF14 PHF20L1 PHYHD1 PIGG PIGL PIK3R4 PLEKHG5 PLSCR4 PMF1 PPIP5K1 PPM1B PRDM11 PRKAA1 PSPC1 PUM1 RAB4A RBCK1 RBFOX1 RBFOX3 RBM26 RHOT2 RIPPLY2 RMDN1 RNF126 RNLS RNMT RPS29 RPS6KA4 RSRP1 RTF1 RUNDC3A RUSF1 SART3 SAYSD1 SCARA3 SCO1 SDF4 SDHAF2 SETD5 SHC1 SKIC8 SKP2 SLC4A3 SLC66A2 SPG11 SRSF10 ST7L STRN4 SUCO SYCE1 SYNE2 TARS2 TASOR TBCE TFE3 THAP9 THOC2 TMEM127 TMEM67 TNKS TRMT13 TRMT44 TRPM7 TTLL7 TYW1 UBA3 UBAP2L UBR5 UCHL3 UCKL1 USP40 VCAN VEZT VPS54 WASHC4 YEATS4 ZDHHC8 ZMIZ2 ZMYND8 ZNF226 ZNF333 ZNF451 ZNF516 ZNF529 ZNF568 ZNF571 ZNF595 ZNF638 ZNF738 ZNF773 ZNF793 ZNF800 ZNG1A ZNRD2 ZSCAN32
